Paper: PMC9286391
Source: Rummagene, which extracts columns of genes from supplementary tables. Genes are given as human symbols even where the study used another organism, and not in the table's order.

Column: BMC-36-0.nxml--Gene_symbol
Caption: gene expression analysis results related to the mTOR signal pathway are provided in Table **10**  Differential expression of genes related to the mTOR signaling pathway based on transcripts between all of the groupsSESN2LOC107051846FZD4CLIP1ULK1GATSL2ULK2
Genes (6): CASTOR2, CLIP1, FZD4, SESN2, ULK1, ULK2
